Paper: PMC9314400 (part 6 of 19)
Source: Rummagene, which extracts columns of genes from supplementary tables. Genes are given as human symbols even where the study used another organism, and not in the table's order.

Column: 41467_2022_31950_MOESM13_ESM.xlsx-SKL2001_vs_NC_edgeR_diff-gene_name
Caption: increased, and the internal texture became invisible (Fig. 3e). In addition, a low dose (**10**)  Supplementary Dataset 10
Genes (1747): ABAT, ABCA3, ABCA6, ABCA7, ABCA9, ABCB1, ABCC9, ABCG1, ABHD10, ABHD3, ABHD6, ABI3BP, ABTB3, ACAN, ACAT2, ACER2, ACER3, ACHE, ACKR3, ACKR4, ACLY, ACSS2, ACSS3, ACVRL1, ADAM11, ADAM22, ADAMTS15, ADAMTS3, ADAMTS5, ADAMTS6, ADAMTS7, ADAMTSL1, ADAMTSL4, ADAMTSL5, ADCY5, ADCY7, ADGRB1, ADGRB2, ADGRL4, ADIRF, ADM2, ADRA2C, ADRB2, AEBP1, AFAP1L1, AFAP1L2, AFMID, AGAP2, AGFG1, AGPAT4, AGTPBP1, AGTR1, AHCYL2, AKNA, AKT1S1, ALCAM, ALDH1A1, ALDH3A1, ALDH3A2, ALG11, ALPL, ALS2CL, ALX1, AMPH, ANG, ANGEL1, ANGPT1, ANK1, ANKRD1, ANKRD34A, ANKRD44, ANKRD6, ANKRD9, ANKS1A, ANKS6, ANO8, ANOS1, ANP32A, ANXA10, AOX1, AP1S3, APBA1, APBA2, APBB1IP, APCDD1L, APLP1, APOE, APOL1, APOL3, AQP3, ARC, AREG, ARFGEF3, ARG2, ARHGAP42, ARHGAP45, ARHGDIB, ARHGEF26, ARHGEF28, ARHGEF37, ARID5A, ARL15, ARL5B, ARL6, ARMC5, ARMC6, ARMC7, ARMCX3, ARMCX4, ARMH4, ARRB1, ARRB2, ARRDC1, ARRDC4, ARSK, ARVCF, AS3MT, ASB1, ASB2, ASF1A, ASIC1, ASNSD1, ASPHD1, ASPHD2, ASPNAT, ASTN2, ATCAY, ATG16L2, ATP11A, ATP1A3, ATP1B1, ATP1B2, ATP2A3, ATP6V0A1, ATP6V0E2, ATRNL1, B3GALT1, B3GNT2, B4GALNT1, B4GALNT4, B4GALT4, BAHD1, BAIAP2L1, BBS7, BBX, BCAM, BCHE, BCKDHB, BCL7A, BCL9, BCORL1, BEX1, BEX2, BEX4, BEX5, BHMT2, BIK, BIRC3, BLTP3A, BMP2, BMP6, BRINP1, BRMS1L, BRSK1, BST2, BTBD3, BTN2A2, C11orf96, C17orf107, C1QL1, C1QL4, C1QTNF2, C1orf115, C22orf39, C2CD2L, C3orf70, C3orf80, C5orf24, C6orf141, C8orf88, CA11, CA13, CACHD1, CACNA1G, CACNA1H, CACNG4, CACNG7, CACNG8, CADM3, CADM4, CALB2, CALHM5, CAMK1D, CAMK2N2, CAMK4, CAMKMT, CAND2, CARD10, CARD11, CARD6, CARMIL1, CASKIN1, CASP8, CASP9, CAVIN2, CBR4, CBS, CBX4, CBX7, CBX8, CCDC102A, CCDC112, CCDC126, CCDC134, CCDC136, CCDC137, CCDC152, CCDC181, CCDC184, CCDC186, CCDC3, CCDC34, CCDC68, CCDC85A, CCDC85C, CCDC92, CCDC93, CCIN, CCL20, CCL28, CCL5, CCL7, CCL8, CCN1, CCN3, CCN5, CCNA1, CCND2, CCNG2, CD24, CD274, CD40, CD63, CD68, CD70, CD74, CD79B, CD81, CD83, CDA, CDC20, CDCP1, CDIP1, CDK5R2, CDKL2, CDKL5, CDKN2D, CDO1, CDON, CDRT4, CDS1, CDYL, CDYL2, CEACAM19, CEBPA, CEBPG, CELF2, CELF5, CELSR1, CELSR2, CELSR3, CEND1, CEP120, CEP126, CEP131, CERS1, CERS4, CERS6, CFB, CFI, CGRRF1, CHAC1, CHAC2, CHAF1B, CHAMP1, CHD5, CHD7, CHI3L2, CHKA, CHRD, CHRDL1, CHRM4, CHRNA3, CHST1, CHST15, CHST3, CHST6, CHSY3, CIB2, CILP2, CIMAP1B, CIPC, CISD1, CITED4, CKB, CLASP2, CLCA2, CLDN1, CLDN15, CLDN3, CLEC11A, CLEC16A, CLGN, CLIC2, CLIC6, CLSTN2, CLSTN3, CMKLR2, CMTM4, CMTM8, CNEP1R1, CNFN, CNN1, CNNM2, CNNM4, CNTFR, CNTN1, COL11A1, COL12A1, COL15A1, COL1A1, COL1A2, COL4A4, COL4A5, COL4A6, COL6A1, COL8A1, COL8A2, COL9A2, COL9A3, COMP, COMTD1, COQ3, CORO2A, CORO7, COX7A2L, CPA4, CPE, CPLX1, CPM, CPNE2, CPVL, CPXM1, CRACD, CREB5, CRIP2, CRISPLD1, CRISPLD2, CRLF1, CRMP1, CRTAC1, CRYAB, CRYZ, CSF1, CSF3, CSGALNACT1, CSRNP1, CSRP2, CST6, CSTA, CTSK, CTSS, CTXN1, CXADR, CXCL5, CXCL8, CYB561D1, CYFIP2, CYP1B1, CYP2J2, CYP2S1, CYP2U1, CYP51A1, CYP7B1, CYRIA, CYRIB, CYS1, CYTL1, DACT3, DAGLA, DAW1, DBI, DBNDD1, DBNDD2, DCAF12L2, DCHS1, DDIT4L, DDX43, DENND10, DENND11, DENND2C, DEPDC7, DEPP1, DEPTOR, DGKD, DGKE, DGKI, DHCR7, DIAPH3, DIPK1B, DIRAS1, DIRAS2, DIRAS3, DKK3, DLX2, DLX3, DLX4, DMGDH, DMKN, DMXL2, DNAJC12, DNAJC6, DNAL1, DNER, DNM1, DOCK3, DOCK6, DOCK9, DOK5, DOK6, DPT, DPYSL4, DRAXIN, DRP2, DSP, DTNB, DTX1, DTX4, DUSP22, DUSP23, DUSP3, DUSP4, DYNC1I1, E2F7, EBF4, EBI3, ECHDC3, ECRG4, EDIL3, EDN1, EEF1A2, EEFSEC, EFCAB14, EFEMP2, EFNA2, EFNA3, EFNA4, EFNB3, EFR3B, EGFL7, EGR1, EGR2, EGR3, EHD4, EHF, EHHADH, EIF4E3, EIF4EBP3, ELAVL3, ELFN1, ELFN2, ELOVL2, ELOVL3, ELOVL4, ELOVL6, EMB, EMC9, EMILIN2, EML5, EMP2, EMP3, ENOX1, ENPEP, ENPP2, ENPP4, ENPP5, ENTPD3, EPB41L4A, EPB41L4B, EPHA2, EPHA3, EPHB3, EPHB4, EPHB6, EPHX2, EPHX4, EPOR, EREG, ERF, ERICH5, ERMAP, ERMP1, ERO1B, ESYT3, ETNK2, ETV5, EVI2A, EVI2B, EXOSC6, EXTL1, EYA2, F10, F11R, F2RL1, F3, F8A1, FABP3, FABP4, FABP5, FADS1, FADS2, FAM110A, FAM110B, FAM117A, FAM117B, FAM124A, FAM131A, FAM131C, FAM162B, FAM171A2, FAM171B, FAM234B, FAM241A, FAM241B, FAM43B, FAM50B, FAM89A, FANCL, FAP, FASN, FBLIM1, FBLL1, FBXL15, FBXL16, FBXL2, FBXO2, FBXO21, FBXO41, FBXO44, FCRLB, FDFT1, FDPS, FGD5, FGF10, FGF5, FGFR3, FGL2, FHIP1A, FHOD3, FIBCD1, FIBIN, FIGN, FITM2, FKBP1B, FKBP5, FKBP7, FLRT3, FLT1, FMN2, FMNL1, FNBP1L, FNDC1, FOSB, FOSL2, FOXC1, FOXD2, FOXF1, FOXL2, FOXM1, FOXO1, FOXP4, FOXQ1, FRAS1, FRZB, FSBP, FSD1, FSTL3, FUOM, FZD5, FZD8, G0S2, GAB2, GADD45B, GAL, GALNT10, GALNT13, GALNT14, GALNT15, GALNT16, GALNT18, GALNT3, GALNT6, GAP43, GAREM2, GATA2, GCFC2, GCHFR, GCLC, GCOM1, GDF1, GDF15, GDF5, GDF6, GEM, GGT1, GLCE, GLI1, GLRB, GLT8D2, GMCL1, GMPR, GNAI1, GNAL, GNAZ, GNB5, GNG7, GOLGA6L9, GOLGA8A, GOPC, GOT1, GP1BB, GPATCH11, GPC2, GPC4, GPHN, GPM6B, GPR137C, GPR153, GPR155, GPR157, GPR162, GPR3, GPR37, GPR39, GPR4, GPRASP1, GPRASP2, GPRIN1, GPX3, GREB1L, GREM2, GRID1, GRIK2, GRIN3B, GRK3, GRTP1, GSTM3, GTF2IRD2B, GTPBP8, GYG2, H1-0, H2AC18, H2AC19, H2AC8, H2BC11, H2BC12L, H2BC21, H2BC4, H3-7, H4C8, HACE1, HAPLN1, HAPLN4, HAUS7, HBEGF, HBQ1, HCAR1, HCN2, HDHD3, HDIP1, HECA, HEG1, HEPH, HERC5, HES1, HES4, HEYL, HHEX, HID1, HIVEP3, HLA-DRB1, HLX, HMGCR, HMGCS1, HMGN3, HMOX1, HMX3, HOMEZ, HOXA11, HOXB13, HOXC13, HOXD13, HPSE, HSD11B1, HSD17B7, HSPA4L, HSPB6, HTR7, HYAL3, ICAM1, ICAM5, IDI1, IDO1, IER3, IFFO2, IFI27, IFI6, IFIH1, IFNGR2, IGDCC4, IGF1R, IGF2, IGFBP2, IGFBP3, IGFBP5, IGFBP6, IGLON5, IGSF8, IL11, IL13RA2, IL15RA, IL17RD, IL1A, IL1RAP, IL1RN, IL33, IL4I1, IL6ST, IL7R, INA, INHBA, INHBE, INMT, INPP1, INPP4B, INPP5F, INSIG1, INSR, INSYN1, INSYN2B, IQCJ-SCHIP1, IQSEC1, IQSEC2, IRAK1BP1, IRF1, IRF2BPL, ISL2, ISY1-RAB43, ISYNA1, ITGA6, ITGA7, ITM2A, ITM2C, ITPR1, ITPRIP, JADE3, JAG1, JAG2, JAM2, JMJD4, JMY, JPH1, JPH3, JPH4, JUNB, JUP, KATNAL1, KATNB1, KCNB1, KCND1, KCND2, KCNE4, KCNF1, KCNG1, KCNH3, KCNJ4, KCNJ8, KCNK1, KCNK15, KCNK6, KCNMB4, KCNN1, KCNS2, KCNS3, KCNT2, KCTD14, KCTD15, KCTD16, KDM4C, KDM7A, KHDC1, KHDRBS3, KIAA0319, KIAA1217, KIAA1549, KIAA1671, KIF13B, KIF16B, KIF17, KIF1A, KIF21A, KIF22, KIF3C, KIF5C, KIFC2, KIRREL2, KLF10, KLF4, KLHDC10, KLHL23, KLHL24, KLHL25, KLHL26, KLHL28, KLHL36, KLHL42, KLHL8, KNDC1, KREMEN1, KRT18, KRT34, KSR1, KYNU, L1CAM, L3MBTL3, LACC1, LAMP3, LBH, LBP, LCA5, LDB2, LDHD, LDLR, LDLRAD3, LDOC1, LEPR, LEPROTL1, LFNG, LGALSL, LGR4, LIF, LIG4, LIN52, LIN7A, LMCD1, LMTK2, LMTK3, LNPEP, LNX2, LONRF2, LONRF3, LOX, LPAR3, LPIN1, LRBA, LRCH2, LRFN1, LRFN5, LRP4, LRRC1, LRRC15, LRRC2, LRRC20, LRRC24, LRRC3, LRRC49, LRRC4B, LRRC61, LRRC75A, LRRC8B, LRRC8C, LRRC8E, LRRCC1, LRRN1, LRRN3, LSS, LTBP4, LTK, LURAP1, LY75, LY75-CD302, LYN, LYNX1, LYPD1, LYPD3, LYSMD3, LYSMD4, LZTS3, MAB21L1, MACROD1, MAF, MAFG, MAGEE1, MAGEH1, MAGEL2, MAMDC2, MAML3, MAOA, MAOB, MAP1S, MAP2, MAP3K10, MAP3K13, MAP3K8, MAP3K9, MAP4K2, MAP7, MAP9, MAPK8IP1, MAPK8IP2, MAPRE2, MAPRE3, MARCHF4, MARCHF9, MAST1, MAST3, MATCAP1, MB21D2, MBOAT2, MCAM, MCM2, MCOLN3, MDK, MELTF, MEOX1, MEOX2, MERTK, MEST, METTL15, MEX3A, MFAP3L, MGARP, MGAT3, MGAT5, MGST2, MIDEAS, MINAR1, MINDY1, MIS12, MKX, MLF1, MLLT11, MMAB, MME, MMEL1, MMP1, MMP15, MMP16, MMP2, MMP24, MMP3, MOAP1, MREG, MRFAP1, MSANTD3-TMEFF1, MSANTD4, MSI1, MSMO1, MSRB3, MSTN, MSX2, MT1G, MT1M, MTARC2, MTMR4, MTURN, MVD, MVK, MXI1, MXRA5, MYBL1, MYC, MYLIP, MYO1D, MYOC, MYOF, MYORG, MYZAP, N4BP3, NAA40, NAAA, NACAD, NAP1L2, NAP1L3, NAP1L5, NBEA, NCAM2, NCCRP1, NCOA7, NDNF, NDRG4, NDST1, NDUFA5, NECTIN1, NEFH, NEGR1, NES, NET1, NEU3, NEURL1B, NFASC, NFE2L3, NGEF, NHSL2, NHSL3, NIBAN2, NIPAL1, NIPAL3, NIPAL4, NIPSNAP1, NKX6-1, NLGN1, NLGN3, NMB, NMI, NMNAT2, NMRK1, NNAT, NOL4L, NOVA2, NOXA1, NPAS1, NPM2, NPNT, NPR1, NPR3, NPTX2, NPTXR, NPW, NR0B1, NR4A1, NRCAM, NREP, NRGN, NRIP3, NRP2, NRTN, NSDHL, NSG1, NT5E, NTN1, NTN4, NUAK1, NUDT1, NUDT10, NUDT11, NXPE3, NXPH4, NYAP1, OAS1, OASL, OBSCN, OCIAD2, OCLN, ODAD2, OGDHL, OLFM1, OLFM2, OLFML1, OLFML2A, OPLAH, OSBP2, OSBPL10, OSBPL6, OSTN, OTUB2, OTULINL, P2RY1, P3H2, P4HA3, PABIR2, PABPC4L, PACC1, PAK3, PALD1, PAPLN, PAQR3, PAQR4, PAQR5, PARD6B, PARD6G, PARM1, PAWR, PBLD, PCBP3, PCBP4, PCDH10, PCDH7, PCDH9, PCDHB10, PCDHB13, PCDHB14, PCDHB15, PCDHB16, PCDHB2, PCDHB4, PCDHB5, PCDHB7, PCDHB8, PCDHGA10, PCDHGA11, PCDHGA12, PCDHGA6, PCDHGA9, PCDHGB6, PCDHGC3, PCDHGC5, PCSK1, PCSK1N, PCYT2, PDE1A, PDE1C, PDE3A, PDE4A, PDE4B, PDE6D, PDE7B, PDE8B, PDE9A, PDGFD, PDK3, PDK4, PDLIM3, PDP1, PDPK1, PDPN, PDZD4, PECR, PENK, PEX11A, PGAP1, PGAP4, PGBD5, PGF, PGM2L1, PHACTR4, PHETA1, PHETA2, PHF21A, PHLDA3, PHLDB3, PHYHIP, PI16, PI3, PIANP, PIEZO2, PIGH, PIK3CB, PIK3CD, PIK3R3, PIM2, PIM3, PITPNC1, PITPNM1, PITPNM3, PITX3, PKIA, PKN3, PLA1A, PLA2G12A, PLA2G4A, PLA2R1, PLAAT3, PLAAT4, PLAUR, PLCE1, PLCL1, PLD6, PLEK2, PLEKHA1, PLEKHA5, PLEKHA6, PLEKHB1, PLEKHG5, PLEKHH2, PLEKHH3, PLEKHM3, PLPP2, PLPPR3, PLS1, PLXDC2, PM20D2, PMAIP1, PMEPA1, PMP22, PNMA2, PNMA6A, PNMA8A, PODXL2, POFUT3, POGLUT2, POLR3G, POMGNT2, POSTN, PPARGC1A, PPARGC1B, PPFIA4, PPIP5K1, PPM1E, PPM1H, PPM1J, PPM1K, PPM1L, PPP1R13B, PPP1R13L, PPP1R26, PPP2R2C, PPP2R5B, PPP4R4, PRAG1, PRDM1, PRELP, PREX1, PRKAA2, PRKAR2B, PRKX, PROB1, PROSER2, PRR11, PRR5, PRR5L, PRRG4, PRRT3, PRSS23, PRSS3, PRXL2A, PSD, PSIP1, PSMB10, PSPN, PTGDR, PTGER3, PTGFRN, PTGS1, PTH1R, PTHLH, PTK2B, PTN, PTPDC1, PTPN3, PTPN4, PTPRD, PTPRN, PTPRN2, PTPRO, PTPRU, PURG, PXYLP1, QPCT, QPRT, QRICH2, RAB11FIP1, RAB11FIP4, RAB11FIP5, RAB15, RAB20, RAB29, RAB31, RAB33B, RAB38, RAB39B, RAB3A, RAB3B, RAB3D, RAB40B, RAB6B, RAB9B, RAC2, RAC3, RADX, RAET1G, RAI2, RALGAPA1, RALGAPA2, RAMP1, RAP1GAP, RAPH1, RARA, RASA4, RASA4B, RASD1, RASD2, RASL12, RASSF2, RAVER2, RBM24, RBP4, RBPMS2, RCAN1, RCAN3, RCOR2, RDH5, REEP2, REEP6, REL, RELL2, RELT, REM1, RFLNB, RFTN2, RFXAP, RGCC, RGL1, RGL3, RGS12, RGS20, RGS4, RHBDL2, RHOF, RHPN2, RIGI, RIMS3, RIMS4, RIN2, RMND5A, RNASE4, RND2, RNF112, RNF122, RNF128, RNF144A, RNF145, RNF152, RNF157, RNF175, RNF180, RNF24, RNF44, ROBO3, ROR2, RPP25, RPS10-NUDT3, RPS17, RRAGD, RSAD1, RSPO1, RTBDN, RTN2, RTN4RL1, RTN4RL2, RUBCN, RUNDC3A, RUNDC3B, RUNX2, S100A10, S100A3, SAA1, SACK1G, SALL2, SAMD11, SAMD12, SAMD14, SAMD5, SAR1A, SATB1, SBSN, SCAI, SCAMP5, SCD, SCD5, SCG2, SCG5, SCN1B, SCN9A, SDC2, SDCBP, SDHAF3, SDK2, SECTM1, SEL1L3, SELENOP, SEMA3E, SEMA3F, SEMA4F, SEMA4G, SEMA5A, SEMA6B, SEMA6C, SEPTIN3, SEPTIN5, SEPTIN6, SERPINB2, SERPINB9, SERPING1, SERPINH1, SERPINI1, SESN3, SETSIP, SEZ6L2, SFMBT2, SFRP1, SFRP2, SFRP4, SGCD, SGIP1, SH2B2, SH2D5, SH3BGRL2, SH3GL2, SH3GL3, SHC2, SHC4, SHF, SHISA3, SHTN1, SIM1, SIM2, SINHCAF, SIRAL2, SLC16A6, SLC17A7, SLC18A3, SLC22A17, SLC22A3, SLC22A31, SLC22A4, SLC23A2, SLC25A12, SLC25A23, SLC25A27, SLC25A29, SLC25A30, SLC25A4, SLC25A42, SLC26A2, SLC27A2, SLC27A6, SLC29A1, SLC29A2, SLC29A4, SLC2A13, SLC35D4, SLC35F2, SLC35G1, SLC36A1, SLC38A4, SLC44A3, SLC45A1, SLC45A3, SLC45A4, SLC4A11, SLC4A3, SLC67A2, SLC68A1, SLC6A17, SLC7A11, SLC7A14, SLC7A4, SLC8A2, SLC9A5, SLFN11, SLFN5, SLIT3, SLITRK4, SLPI, SMAD6, SMAD9, SMC4, SMIM1, SMIM10L2A, SMIM10L2B, SMIM43, SMO, SMOC1, SNAI1, SNAP25, SNAPC1, SNPH, SNX12, SNX15, SNX16, SNX24, SORCS2, SORL1, SORT1, SOWAHC, SOX8, SOX9, SPAG1, SPATA2L, SPEG, SPICE1, SPIN4, SPINK13, SPINT1, SPOCK3, SPON1, SPON2, SPRED3, SPRN, SPRY1, SPTBN2, SPTBN4, SPTLC3, SQLE, SRGN, SRPRB, SRPX2, SRRM3, SRSF12, SRXN1, SSH2, ST6GALNAC2, ST8SIA4, STAC2, STARD10, STAT4, STAU2, STC1, STC2, STEAP3, STK26, STK32B, STK4, STMN1, STMN2, STMN3, STX11, STX1B, SULF2, SULT1A1, SUSD2, SUSD3, SUSD6, SVEP1, SVIP, SYCE1L, SYN1, SYNE2, SYNGR1, SYNGR2, SYNGR3, SYNJ1, SYNM, SYNPO, SYPL2, SYT1, SYT11, SYT12, SYT7, SYTL2, SYTL4, SYTL5, SZRD1, TAB2, TAC1, TACSTD2, TAMALIN, TAPBPL, TARS3, TBC1D19, TBC1D22B, TBX5, TBXA2R, TCEAL2, TCEAL5, TCF7L2, TDRP, TEC, TEF, TENM1, TENM3, TENM4, TENT5A, TENT5C, TFB1M, TGFBR1, TGIF2, THEMIS2, TIMP3, TIMP4, TINAGL1, TIPE1, TK1, TLCD1, TLCD4, TLE2, TMC6, TMC7, TMCC2, TMEFF1, TMEFF2, TMEM121, TMEM130, TMEM132A, TMEM132B, TMEM14A, TMEM151A, TMEM170B, TMEM176B, TMEM200C, TMEM230, TMEM25, TMEM255A, TMEM255B, TMEM35A, TMEM38A, TMEM59L, TMEM63C, TMEM74B, TMEM86A, TMEM97, TMOD1, TMPO, TMSB15A, TMT1B, TNC, TNFRSF10C, TNFRSF21, TNFSF13B, TNFSF14, TNFSF9, TNNT1, TNRC6C, TOM1L1, TOMM6, TP53I11, TPBGL, TPPP, TPPP3, TPTEP2-CSNK1E, TRABD2B, TRAF1, TRAF4, TRAM1L1, TRERF1, TRIB3, TRIM14, TRIM22, TRIM36, TRIM46, TRIM58, TRIM59, TRIM6, TRO, TSHZ2, TSPAN11, TSPAN13, TSPAN15, TSPAN2, TSPAN7, TSPAN8, TTBK2, TTC23, TTC39B, TTC9, TTLL7, TTYH2, TUBB2A, TUBB2B, TUBB4A, TUFT1, TXNDC16, TYMP, UBE2T, UBFD1, UCN, ULBP1, ULBP2, UNC13A, UNC13B, UPK3BL1, USP18, USP54, UVSSA, VANGL2, VASH1, VCAM1, VCAN, VEGFC, VIM, VIT, VLDLR, VPS37D, VSIG10L, VSIR, VSTM2L, VSTM4, VWA1, VWA5A, VWCE, WDR47, WDR86, WHRN, WNT11, WNT16, WNT2, WTAP, WWC1, YJEFN3, YY2, ZBED3, ZBTB18, ZBTB20, ZBTB42, ZBTB46, ZC2HC1A, ZC3H12B, ZC4H2, ZCCHC12, ZDHHC13, ZFAND4, ZFP3, ZFPM1, ZFTA, ZFYVE28, ZHX1, ZHX2, ZMYND8, ZNF10, ZNF133, ZNF195, ZNF205, ZNF227, ZNF365, ZNF420, ZNF440, ZNF48, ZNF483, ZNF549, ZNF552, ZNF560, ZNF641, ZNF649, ZNF69, ZNF70, ZNF711, ZNF784, ZNF808, ZNF841, ZNF853, ZNRF3, ZSCAN16, ZSCAN23, ZSCAN30, ZSWIM5, ZSWIM6

Column: 41467_2022_31950_MOESM13_ESM.xlsx-ICG-001_vs_NC_edgeR_diff-gene_id
Caption: increased, and the internal texture became invisible (Fig. 3e). In addition, a low dose (**10**)  Supplementary Dataset 10
Genes (1590): AACS, ABCA1, ABCA2, ABCA3, ABCA9, ABCC3, ABCG2, ABHD6, ABLIM1, ACAN, ACAT2, ACCS, ACE, ACER2, ACKR4, ACLY, ACOT12, ACOX2, ACP5, ACSF2, ACSS2, ACTA2, ACTG1, ACTG2, ADA, ADAM12, ADAM19, ADAM23, ADAM33, ADAMTS19, ADAMTS2, ADAMTS5, ADAMTS6, ADAMTS7, ADAR, ADGRB2, ADGRD1, ADGRL4, ADH1A, ADH1B, ADH1C, ADM, ADM2, ADORA2A, ADORA2B, ADPRH, ADRB2, AEBP1, AFDN, AFMID, AGO2, AGTPBP1, AHRR, AIFM2, AJM1, AK4, AKAP1, AKAP19, AKIP1, AKNA, AKR1B1, AKR1C1, AKR1C2, AKR1C3, ALDH1A1, ALDH1L2, ALDH7A1, ALDOC, ALG11, ALPK2, ALPL, AMOT, AMOTL2, ANG, ANGPTL4, ANKHD1, ANKRD1, ANKRD33B, ANKRD35, ANKRD9, ANKS6, ANLN, ANP32A, ANXA5, ANXA6, ANXA7, AOPEP, AP1AR, APCDD1L, APLP1, APOD, APOE, APOL2, APOL6, AQP3, AR, AREG, ARHGAP12, ARHGAP22, ARHGAP24, ARHGAP35, ARHGEF2, ARHGEF25, ARHGEF28, ARID3A, ARL2, ARL2BP, ARMC7, ARPIN, ARRDC2, ARRDC3, ARSG, ARSI, ASB1, ASB13, ASB7, ASIC1, ASNS, ATF3, ATF6, ATP2A3, ATP2B4, ATP8B1, ATXN7, AUP1, AVEN, B3GNT8, B4GALT5, BACE1, BAHCC1, BAIAP2, BAIAP2L1, BAMBI, BASP1, BBC3, BCL2L2-PABPN1, BCL6, BEX1, BEX2, BHLHA15, BICRAL, BIRC3, BLVRB, BMAL2, BMI1, BMP1, BMP2, BMP6, BNC1, BOC, BRIX1, BST1, BTBD3, BTG1, BTG2, BTN2A2, C11orf96, C12orf75, C17orf67, C1GALT1, C1QTNF5, C1orf198, C1orf21, C1orf54, C22orf39, C3, C5orf34, C6orf62, C9orf72, CA5B, CADPS, CADPS2, CALD1, CALR, CAMK1D, CARD10, CASK, CAV1, CAVIN2, CBLL1, CBS, CBX4, CBX5, CBX8, CCDC102A, CCDC122, CCDC28A, CCDC57, CCDC80, CCDC91, CCDC93, CCIN, CCL2, CCL20, CCL7, CCL8, CCN5, CCN6, CCNA2, CCNB1, CCND2, CCNG2, CCNI, CCNJ, CCPG1, CD200, CD248, CD302, CD55, CD58, CD68, CD74, CD81, CDC20, CDC42EP2, CDC7, CDCA2, CDCA7L, CDCP1, CDH24, CDK2AP2, CDKN1A, CDKN2C, CDKN2D, CDT1, CDYL2, CEACAM19, CEBPB, CEBPG, CELF2, CELF6, CELSR1, CEMIP, CEND1, CENPF, CENPO, CENPW, CEP120, CEP15, CEP250, CEP57, CERCAM, CFAP68, CFAP97, CFB, CFD, CFH, CFHR1, CGRRF1, CH25H, CHAC1, CHAC2, CHAMP1, CHD3, CHI3L1, CHI3L2, CHLSN, CHML, CHMP1B, CHRM2, CHST12, CIMAP1B, CISD2, CLCA2, CLDN1, CLDN15, CLGN, CLIC3, CLIP3, CLIP4, CLMP, CLP1, CLSTN2, CLU, CMPK2, CMYA5, CNN1, CNN2, CNNM2, CNOT9, CNPY4, CNTNAP1, COL11A1, COL12A1, COL13A1, COL14A1, COL15A1, COL1A1, COL1A2, COL21A1, COL27A1, COL3A1, COL5A1, COL5A2, COL5A3, COL6A1, COL7A1, COLEC12, COPS7A, COPZ2, CORO2B, CORO7-PAM16, COXFA4L2, COXFA4L3, CPA4, CPE, CPEB2, CPLANE2, CPNE8, CPT1A, CPVL, CPZ, CRABP2, CREB3L1, CREB3L2, CREBRF, CRELD1, CRISPLD1, CRISPLD2, CRYAB, CSDC2, CSF3, CSGALNACT1, CSPG4, CSRNP1, CSTA, CTC1, CTH, CTNNAL1, CTSF, CTSK, CTSL, CXCL10, CXCL11, CXCL12, CXCL16, CXCL2, CXCL3, CXCL6, CXCL8, CXXC5, CYB5A, CYFIP2, CYLD, CYP19A1, CYP27A1, CYP2S1, CYP7B1, CYSTM1, CYTL1, DACT3, DCAF17, DCLK2, DCLRE1A, DCLRE1C, DCN, DDHD1, DDIT3, DDIT4, DDX60, DENND2B, DENND4C, DENND6B, DES, DGCR6, DGKH, DGKI, DHRS1, DIO3, DIPK1A, DIRAS3, DIXDC1, DLC1, DLX2, DLX3, DMKN, DNAJB9, DNAL1, DOCK10, DOK4, DPP4, DPP9, DPY19L3, DPYD, DRAM1, DUSP4, DYRK1A, DYRK3, DZIP1, E2F1, E2F7, EBAG9, EBF2, EBI3, ECM2, ECT2, EDEM1, EDEM2, EDNRA, EEF2, EEF2KMT, EEIG1, EFEMP1, EFEMP2, EFNB2, EFS, EGFL7, EGFLAM, EGR2, EID3, EIF2S2, EIF4EBP1, ELF2, ELFN1, ELFN2, ELK3, ELK4, ELL, ELN, ELOVL2, ELOVL5, ELOVL7, EME2, EMILIN1, ENAH, ENPP2, ENTPD5, ENTPD6, EPB41L1, EPDR1, EPG5, EPGN, EPHA2, EPHA4, EPHX1, EPRS1, ERBB2, EREG, ERN1, ERV3-1, ESM1, ETV1, ETV4, ETV5, EVI2B, EVL, EXOSC5, EXOSC6, EYA2, EYA4, F10, FABP3, FADS1, FADS2, FAM110B, FAM117B, FAM162B, FAM167B, FAM171A2, FAM20A, FAM241A, FAM3C, FAM43A, FAM43B, FAR2, FARP2, FAS, FASN, FBLIM1, FBLN1, FBLN2, FBLN5, FBN2, FBXL14, FBXL20, FBXO33, FCHO2, FDPS, FEM1A, FER1L6, FGD4, FGFRL1, FHL1, FHL3, FHOD1, FHOD3, FICD, FJX1, FKBP4, FLNC, FLRT2, FLRT3, FLT1, FLYWCH1, FMNL2, FMO4, FMOD, FNDC10, FOLR3, FOXC1, FOXC2, FOXD4, FOXF1, FOXK1, FOXL1, FOXM1, FOXN2, FOXO1, FOXO4, FOXQ1, FOXRED2, FRAT1, FRAT2, FRZB, FSCN1, FST, FUCA1, FZD2, FZD5, FZD7, FZD8, GAB2, GADD45A, GADD45B, GAL3ST4, GALNT12, GALNT13, GALNT2, GALNT5, GARS1, GAS1, GAS6, GBP1, GBP2, GCAT, GCLC, GDAP2, GDF11, GDF15, GDNF, GDPD5, GFRA1, GGH, GGT5, GHDC, GHITM, GHR, GJC2, GJD3, GLA, GLI1, GLI3, GLIPR1, GLIPR2, GLMP, GLS, GLT8D2, GOLPH3L, GOT1, GPAT3, GPBP1L1, GPC4, GPCPD1, GPER1, GPM6B, GPN3, GPR3, GPR39, GPRC5B, GPRIN1, GPX3, GPX7, GPX8, GREM2, GSAP, GSE1, GSK3B, GSN, GSTA4, GSTM2, GSTM3, GSTO1, GTPBP2, GUCY1B1, GXYLT2, GYG2, GYS1, H1-0, H1-2, H2AC25, H2AC8, H2BC12L, H2BC21, H2BC4, H3C10, H4C14, HACD1, HACD4, HAPLN3, HAUS2, HAX1, HBB, HEBP2, HECA, HELZ2, HEPH, HERC5, HERC6, HERPUD1, HES1, HFE, HGF, HIBADH, HINT2, HINT3, HIPK1, HIVEP2, HJURP, HK2, HMCN1, HMGA1, HMGCR, HMGCS1, HMOX1, HMX3, HOXA9, HOXD11, HOXD9, HSD11B1, HSD3B7, HSPA12A, HSPA13, HSPA14, HSPA2, HSPA4L, HSPA5, HSPA9, HSPB6, HSPB7, HSPBAP1, HSPE1-MOB4, HTR7, IARS1, ICAM1, ICOSLG, ID1, ID4, IDH2, IDI1, IER5, IER5L, IFFO2, IFI27, IFI27L1, IFI44, IFI44L, IFIH1, IFIT1, IFIT2, IFIT3, IFRD1, IFT122, IGFBP3, IL11, IL11RA, IL13RA2, IL17D, IL1A, IL1R1, IL20RB, IL33, IL4I1, IL4R, IL6, IL7R, IMPA2, ING1, INHBE, INKA2, INO80B, INSIG1, INSR, INTS7, IPMK, IQCJ-SCHIP1, IRAG1, IRAK1, IRF2BPL, IRF7, IRF9, IRS1, IRS2, ISG15, ISL2, ISYNA1, ITGA2, ITGA7, ITGBL1, ITM2C, ITPKA, ITPKB, ITPRIP, JADE2, JAG1, JAK2, JAZF1, JMY, JOSD1, JPT1, JPT2, JUNB, KANSL1L, KAT2B, KBTBD2, KBTBD7, KCMF1, KCND2, KCNG1, KCNJ2, KCNMA1, KCNS3, KCNT2, KCTD15, KDELR3, KDM6B, KDM7A, KHDRBS3, KIAA0319, KIAA0930, KIAA1671, KIAA1755, KIF13B, KIF4A, KITLG, KLF10, KLF11, KLF12, KLF13, KLF15, KLF16, KLF2, KLF3, KLF4, KLF5, KLF9, KLHDC7B, KLHL11, KLHL21, KLHL24, KLHL36, KMT2A, KREMEN1, KRT19, KRT34, KRTAP1-1, KRTAP1-3, KRTAP4-12, KYNU, LAMA2, LAMA4, LAMB1, LAMB2, LAMP3, LARGE1, LARS1, LASP1, LATS1, LAYN, LBH, LBP, LDHA, LEPR, LFNG, LGALS1, LIMK2, LIMS2, LIN52, LMCD1, LMO4, LMO7, LMOD1, LNPEP, LOC102723996, LOC102724428, LOC102724560, LOC122539214, LOC128125822, LOC728392, LONP1, LONRF1, LOX, LOXL1, LOXL2, LOXL3, LOXL4, LPXN, LRIG1, LRIG2, LRIG3, LRP5, LRRC15, LRRC17, LRRC24, LRRC3, LRRC32, LRRC45, LRRC49, LRRC58, LRRC8C, LRRN3, LRRN4CL, LSM4, LSS, LTB4R, LTBP1, LUM, LXN, LYPD1, LYPD3, LYSET, LZTS3, MAFG, MAGED1, MAGED4, MAGED4B, MAGEE1, MAGEH1, MALL, MAMDC4, MAMLD1, MAN1C1, MAP1LC3A, MAP1LC3B, MAP1LC3B2, MAP1S, MAP3K10, MAPK8IP3, MARCHF3, MARCHF4, MARCKSL1, MARS1, MARS2, MASP1, MAST4, MAT2B, MATN2, MCL1, MCM7, MCOLN2, MCUR1, MDM2, ME2, MEDAG, MELTF, MEST, MET, METTL25B, METTL4, MEX3B, MFAP3L, MFAP4, MFHAS1, MGARP, MGP, MIA2, MIA3, MICAL3, MICALL2, MID2, MIDEAS, MIDN, MILR1, MIS18BP1, MKNK2, MMAB, MMP1, MN1, MNT, MOCOS, MORN4, MOSMO, MOXD1, MRFAP1, MRGPRF, MRPL30, MSH6, MSMO1, MSRB3, MTARC2, MTHFD1L, MTHFD2, MTM1, MTMR4, MTURN, MVD, MVK, MX1, MX2, MXD1, MXD4, MXI1, MXRA8, MYBL1, MYH10, MYL9, MYLK, MYO1D, MYOC, MYORG, N4BP2, N4BP3, NAB2, NABP1, NABP2, NACAD, NAP1L3, NAP1L5, NARS1, NAV3, NBPF1, NCCRP1, NCOA2, NCOR1, NCR3LG1, NDC1, NEDD8-MDP1, NEFM, NEGR1, NEIL2, NES, NFASC, NFATC2, NFATC3, NFIB, NFIL3, NFIX, NFYC, NGF, NHERF2, NHSL1, NIBAN1, NIF3L1, NIPSNAP1, NKAPD1, NKAPL, NLGN1, NMB, NME4, NOG, NPAS1, NPTX1, NPTXR, NR1D1, NR1D2, NR2C2, NR2C2AP, NR4A1, NR4A2, NR4A3, NRBP2, NRCAM, NREP, NRG1, NRP1, NRP2, NRROS, NSDHL, NSMAF, NSUN4, NT5DC1, NTM, NTN4, NUDT4, NXN, NXPH4, OAS1, OAS3, OASL, OBSL1, ODC1, OLFML1, OLFML2B, OLFML3, OSGEPL1, OTUD1, P2RX7, P2RY11, P3H3, P4HA3, PALLD, PAPPA, PAPPA2, PAQR5, PAQR7, PARM1, PARP9, PATL1, PAWR, PBLD, PBXIP1, PCBD2, PCBP4, PCDHB3, PCDHGA2, PCDHGA6, PCDHGB3, PCDHGC5, PCGF5, PCK2, PCNA, PCNX4, PCOLCE, PCSK1, PCYOX1, PCYOX1L, PCYT2, PDE1C, PDE4B, PDE4D, PDE5A, PDE7B, PDF, PDGFD, PDGFRB, PDGFRL, PDIA3, PDIA4, PDIA5, PDK1, PDK2, PDK4, PDLIM1, PDP1, PDP2, PECR, PEDS1, PEG10, PELI2, PGAP1, PHB1, PHEX, PHF13, PHF3, PHGDH, PHLDA1, PI16, PID1, PIDD1, PIEZO2, PIGB, PIGZ, PIK3CB, PIK3IP1, PILRA, PIM2, PIM3, PITPNC1, PITPNM3, PITX2, PKDCC, PKIB, PKN2, PLA2G15, PLA2R1, PLAAT4, PLAU, PLAUR, PLCB3, PLCL2, PLD6, PLEKHA3, PLEKHB2, PLEKHF1, PLEKHH3, PLGRKT, PLPP7, PLSCR1, PLXNA3, PLXNC1, PLXND1, PMAIP1, PMF1-BGLAP, PMP22, PNP, PNPLA3, POC5, PODXL2, POGK, POGLUT2, POGLUT3, POLD3, POLH, POLR2M, POP1, POSTN, POU2F2, PPDPF, PPFIBP1, PPIC, PPIL6, PPM1A, PPM1D, PPM1K, PPM1L, PPP1R15A, PPP1R26, PPP1R3F, PPP2R2A, PPP4R3A, PPTC7, PRCD, PRELID3B, PRELP, PRKAR2B, PRKX, PROSER2, PRR11, PRRT3, PRSS12, PRSS3, PRSS35, PRUNE2, PSAT1, PSD3, PSMA6, PSME3, PSPH, PTBP2, PTER, PTGDR, PTGDS, PTGER1, PTGER4, PTGFRN, PTGIS, PTN, PTP4A1, PTPN12, PTPRG, PTPRN, PTPRU, PTRHD1, PTX3, PVR, PWWP2B, PXDC1, PXMP2, PYCARD, PYGB, PYROXD1, PYROXD2, PYURF, QARS1, QNG1, QPCT, QPRT, RAB11FIP1, RAB27A, RAB27B, RAB38, RAB39B, RAB5A, RAB7B, RAC3, RAD17, RAMP1, RANBP9, RAPGEF1, RAPH1, RARRES2, RASGRF2, RASL10B, RASL12, RASSF2, RASSF4, RB1CC1, RBM12, RBM33, RBM38, RCAN1, RCN3, RDH5, RECK, REEP2, RELL2, RFC5, RFX2, RFX5, RFX8, RGS2, RGS20, RGS4, RHBDD1, RHOBTB3, RIGI, RIN1, RIPOR2, RMDN3, RMND5A, RNASE4, RNASEL, RNF13, RNF144B, RNF150, RNF152, RNF19B, RNF214, RNF227, RNF24, RNF44, RNF6, RNGTT, RNH1, ROBO3, ROGDI, ROM1, RORA, RPAIN, RPGR, RPL22L1, RPL28, RPL36AL, RPP14, RPP25, RPS6KA2, RRAD, RRAGD, RRM2B, RSAD1, RSAD2, RSBN1L, RXFP1, RXRA, S100A4, S1PR3, SACK1D, SAMD11, SAMD9, SARNP, SAV1, SBSN, SBSPON, SCAI, SCARA3, SCARA5, SCD, SCG2, SCUBE3, SCX, SEC11C, SEC14L2, SEC23B, SEL1L, SEL1L3, SELENBP1, SELENOP, SEMA3B, SEMA3D, SEMA3F, SEMA5A, SEPTIN6, SEPTIN8, SERF2, SERINC5, SERP2, SERPINB9, SERPINE2, SERPING1, SERTAD1, SESN1, SESN3, SETDB2, SFR1, SFRP2, SFRP4, SGSH, SGSM2, SH3BGR, SH3BGRL, SH3BP1, SH3BP5, SH3KBP1, SHC3, SHLD2, SHMT2, SIAE, SIN3A, SINHCAF, SIX1, SIX4, SKIL, SLC14A1, SLC16A2, SLC16A3, SLC16A4, SLC16A6, SLC17A9, SLC19A2, SLC1A1, SLC1A4, SLC22A15, SLC22A17, SLC25A22, SLC25A25, SLC25A33, SLC25A37, SLC29A4, SLC2A10, SLC2A12, SLC33A1, SLC36A1, SLC38A1, SLC38A5, SLC39A8, SLC3A2, SLC40A1, SLC43A3, SLC45A1, SLC4A11, SLC68A1, SLC6A15, SLC6A9, SLC7A1, SLC7A11, SLC7A14, SLC7A2, SLC7A5, SLC7A8, SLC9B2, SLCO4A1, SLIT3, SLK, SLTM, SLX4IP, SMARCA1, SMARCD3, SMCHD1, SMCO4, SMIM10, SMIM10L2B, SMIM11, SMIM29, SMIM3, SMIM43, SMO, SMPDL3A, SNAI1, SNCAIP, SNTB1, SNX12, SOCS2, SOCS3, SOD3, SORT1, SOX8, SOX9, SP3, SPARC, SPATA18, SPEG, SPOCD1, SPON2, SPTLC3, SQLE, SRC, SRP9, SRPRB, SRPX2, SRRM3, SRSF7, SSH2, ST6GALNAC2, STAMBPL1, STARD4, STARD8, STC1, STEAP1B, STEAP2, STEAP3, STEAP4, STK24, STK38L, STK4, STOM, STX11, STX1A, SUGCT, SUMF2, SUN2, SUSD6, SVEP1, SVIP, SYNC, SYNE3, SYNGR1, SYNPO, SYNPO2, SYPL2, SYT1, SYT7, SYVN1, TAB3, TAC1, TAGLN, TARDBP, TARS1, TBC1D8, TBC1D8B, TBX15, TCAF1, TCAIM, TCEA1, TCF21, TCF7L1, TCF7L2, TCP11L2, TCTA, TDG, TEAD2, TEF, TENM1, TENM3, TENM4, TENT4B, TET3, TFAP4, TFB1M, TFPI2, TGFBRAP1, TGIF1, TGM2, THAP10, THBD, THBS2, THEMIS2, THNSL1, THSD1, THY1, TICAM1, TICAM2, TIFA, TIGAR, TIGD5, TIMM21, TIMP1, TIMP4, TINAGL1, TK1, TM7SF2, TMCC3, TMEM100, TMEM119, TMEM131L, TMEM132B, TMEM140, TMEM158, TMEM170A, TMEM170B, TMEM200C, TMEM204, TMEM205, TMEM209, TMEM233, TMEM255B, TMEM267, TMEM268, TMEM33, TMEM35A, TMEM45A, TMEM59L, TMEM97, TMEM98, TMOD1, TMOD2, TMT1A, TMT1B, TNFAIP2, TNFRSF10A, TNFRSF10B, TNFRSF10C, TNFRSF10D, TNFRSF11B, TNFRSF6B, TNFSF12, TNFSF13B, TNFSF15, TNFSF9, TNS1, TNS3, TOB1, TOP2A, TP53I11, TP53INP1, TPM1, TPM2, TPST1, TPX2, TRAPPC6B, TRIAP1, TRIB3, TRIM16, TRIM25, TRPC4, TSC22D1, TSC22D3, TSEN15, TSPAN10, TSSK6, TTBK2, TTC13, TTC39B, TTC7A, TTLL7, TUBA1A, TUBA4A, TUBB2A, TUBB2B, TUBB3, TUBE1, TUSC1, TXLNB, TXNIP, TYMP, UBA7, UBALD2, UBE2D4, UBE2Z, UBIAD1, UBN1, UBN2, UBQLN4, UCN2, ULBP1, ULK1, UMAD1, UNC119B, UNC5B, UNG, UPF3A, UPK3BL1, URGCP-MRPS24, USP12, USP18, USP36, UTRN, VASP, VCAN, VCL, VKORC1, VLDLR, VSIG10L, VTI1A, VTN, VWA5A, WASL, WDR37, WDR6, WHRN, WNK4, WNT16, WNT2B, WNT5A, WNT9A, WTAP, XAF1, XBP1, XIAP, XPC, XPO1, XPOT, XRCC4, ZBTB18, ZBTB37, ZBTB38, ZEB1, ZFAND2A, ZMIZ2, ZNF227, ZNF264, ZNF266, ZNF358, ZNF460, ZNF469, ZNF48, ZNF578, ZRANB1, ZSCAN16, ZSCAN30, ZSWIM5, ZXDB
